Paper: PMC8779175
Source: Rummagene, which extracts columns of genes from supplementary tables. Genes are given as human symbols even where the study used another organism, and not in the table's order.

Column: pharmaceutics-14-00058.nxml--Unnamed_0
Caption: formulations F1–F12. The obtained values of the discrepancies between the means are listed in **Table 2**  The differences between means obtained from Tukey’s test; the value of HSD was 0.364F1F2F3F4F5F6F7F8F9F10F11
Genes (9): F2, F9, F3, F10, F8, F7, ATP5PF, F5, F11
